Source: Rummagene, which extracts columns of genes from supplementary tables. Genes are given as human symbols even where the study used another organism, and not in the table's order.

Genes (19): ACP1, CFL1, CFL2, CSTB, GAPDH, HSP90AA1, HSP90AB1, MC1R, OLA1, PKM, PPA1, PRDX1, PRDX4, PRDX5, SERPINB6, SQSTM1, TUBB, TUBB2A, YWHAB
Column: v1.xml-Table_1-Gene_ID

Paper: PMC4174305
